Source: Rummagene, which extracts columns of genes from supplementary tables. Genes are given as human symbols even where the study used another organism, and not in the table's order.

Genes (48): ANXA6 TUBB CD81 SPTAN1 FHL1 RPSA RPL18 CSRP1 ETFA PPIB ALDOA SPTBN1 THBS1 FN1 RPS2 H2AC4 TAGLN COPG1 HNRNPC COL12A1 PRDX2 H4C6 EHD2 TGFBI TUBA1B S100A11 COL1A2 H2BC1 MYO1C COL1A1 TAGLN2 FLNB COL6A3 GAPDH HNRNPA3 YBX1 NT5E LDHA MDH2 EEF1A1 AHSG ATP2B4 MYL12A ANPEP HNRNPA1 VIM ANXA2 CAVIN1
Column: br-14-04-01412.nxml--Unnamed_2
Caption: and PARK2 variants, respectively, was altered by >1.5-fold compared with that of the controls (**Table IIA**)  List of the top 25 proteins with differentially altered expression levels from skin fibroblasts of patients with Parkinson's disease carrying heterozygous GBA and PARK2 variantsAccession gene codeANXA2HIST1H4FS100A11TAGLNRPL18HIST1H2ABTUBBHIST1H2BAHNRNPA3YBX1AHSGRPS2VIMMYO1CRPSACOPG1TGFBIPPIBHNRNPCMDH2HNRNPA1COL6A3COL12A1MYL12ATAGLN2CD81EEF1A1SPTAN1LDHASPTBN1ETFAFLNBPTRFALDOANT5EEHD2GAPDHPRDX2ATP2B4ANPEPTUBA1BCSRP1FHL1ANXA6COL1A2FN1THBS1COL1A1

Paper: PMC7907964
